Paper: PMC10535504
Gene lists read by software from the paper's tables and supplementary files (Rummagene). Names were converted to human gene symbols, whatever the organism studied; row order is not kept.

Column: pharmaceutics-15-02289.nxml--CYP450_Metabolizing_Enzymes
Genes (7): CYP1A2, CYP2B6, CYP2C19, CYP2C9, CYP2D6, CYP2E1, CYP3A4

Column: pharmaceutics-15-02289.nxml--Unnamed_4
Genes (5): BCHE, PTGS1, RYR1, SCN5A, VKORC1
